Paper: PMC8206157
Source: Rummagene, which extracts columns of genes from supplementary tables. Genes are given as human symbols even where the study used another organism, and not in the table's order.

Column: 41467_2021_23911_MOESM7_ESM.xlsx-Fig_5g-Fig_5g
Genes (6): AQP2, AQP3, AQP4, FOXI1, RET, WNT11

Column: 41467_2021_23911_MOESM7_ESM.xlsx-Fig_5K-Fig_5K
Genes (5): GATA3, LHX1, PAX2, RET, WNT11

Column: 41467_2021_23911_MOESM7_ESM.xlsx-Fig_6i-Fig_6i
Genes (7): ETV5, GATA3, GFRA1, LHX1, PAX2, SOX9, WNT11

Column: 41467_2021_23911_MOESM7_ESM.xlsx-Fig_S6d-Fig_S6d
Genes (8): CDH1, EMX2, GATA3, HNF1B, LHX1, PAX2, RET, WNT11
